Paper: PMC6811748
Gene lists read by software from the paper's tables and supplementary files (Rummagene). Names were converted to human gene symbols, whatever the organism studied; row order is not kept.

Column: bsr-39-bsr20190595.nxml--Genes
Genes (7): NLRP3 HSPA5 BCL2 TXNIP GAPDH DDIT3 IL6
